Paper: PMC6197437
Gene lists read by software from the paper's tables and supplementary files (Rummagene). Names were converted to human gene symbols, whatever the organism studied; row order is not kept.

Column: main.nxml--Antigen
Caption: and CD19+IL10+ cells (IL-10+ B cells) were assessed by flow cytometry using specific antibodies (**Table 1**)  Fluorochrome labelled antibodies used in flow cytometry analysesCD1dCD3CD4CD5CD19CD24CD27CD38CD45RAPD-L1&(CD274)IFN-γIL-4IL-10IL-13IL-17ATNF-αFoxP3
Genes (10): CD27, CD5, CD4, IL10, CD19, CD38, CD24, IL17A, IL4, IL13
